Paper: PMC11091651
Source: Rummagene, which extracts columns of genes from supplementary tables. Genes are given as human symbols even where the study used another organism, and not in the table's order.

Column: jad-98-jad231318.nxml-Table_1-Gene
Genes (34): GGA3, GCAT, ABCA1, CLU, ZCWPW1, DOC2A, CD2AP, PLCG2, SHARPIN, MAPT, MS4A4A, CD33, MME, ABI3, PICALM, ADAM10, NME8, NOTCH3, AKAP9, PILRA, ABCA7, GRN, EPHA1, BIN1, APOE, ATP8B4, TREM2, TM2D3, SORL1, CR1, PLD3, ADAM17, MS4A6A, UNC5C
